Gene lists read by software from the paper's tables and supplementary files (Rummagene). Names were converted to human gene symbols, whatever the organism studied; row order is not kept.

Genes (6): KCNS1, SLC4A11, PI15, TBX3, VSIG4, FOXA1
Column: pone.0061946.s003.pdf-2-SEC23B
Caption: and GSEA in Figure 1. Good agreement was observed between the two different analyses (**Table S2**)  List of the top 100 shared DEGs identified by both GeneSpring and GSEA. (PDF)  Click here for additional data file

Paper: PMC3634825
